Paper: PMC6123417
Gene lists read by software from the paper's tables and supplementary files (Rummagene). Names were converted to human gene symbols, whatever the organism studied; row order is not kept.

Column: 41467_2018_5915_MOESM5_ESM.xlsx-nBDPs-Upstream_gene
Caption: BDPs (6 BDPs to be tested in both orientations, Table 1 and Supplementary Data **3**)  Supplementary Data 2
Genes (17): DDX23 SH2D3A APOBEC3G ARHGEF1 ENG PIGC RPL15 TAF10 SOD3 RPS16 POLR2B ACVRL1 SERPINH1 PFKFB3 HNMT CD1A MCM5

Column: 41467_2018_5915_MOESM5_ESM.xlsx-Carotenoid_pathway_constructs-
Caption: BDPs (6 BDPs to be tested in both orientations, Table 1 and Supplementary Data **3**)  Supplementary Data 2
Genes (8): C6 C2 C3 C12orf57 C5 C4A C9 C7
